Paper: PMC8696016
Gene lists read by software from the paper's tables and supplementary files (Rummagene). Names were converted to human gene symbols, whatever the organism studied; row order is not kept.

Column: DataSheet2.xlsx-Up-regulated_9-ING-41vsCtrl-Gene_Symbol
Caption: Click here for additional data file
Genes (124): GASK1B HYAL1 GALNT5 LAMA3 CC2D2A DAPP1 KLHL15 GABRB2 LCP1 CAVIN1 DDX60L PLCL1 MYLK BIRC3 KRT6A MEF2C CCDC170 H2BC8 HELB NKX6-3 ABCC2 WIPF3 TDRD6 PRDM1 DHRS2 CAV1 CLGN IL20RB SPTSSB MARCHF1 ARHGAP40 CEACAM19 CCDC136 IL1RN CREB5 CYP1B1 DSG3 ZNF529 ZNF493 LAMA4 FSIP2 F5 ABCA1 ARL14 ITGA2 ETS1 DHRS9 SCEL SDR16C5 CYBRD1 SERPIND1 ZBED11 ANXA1 C21orf91 SPOCD1 MMP1 CD55 EPHB1 CPEB4 EDN1 H4C8 KRT17 DENND2C FRMD3 CYP1A1 NABP1 ROBO1 FER1L6 ZBTB41 BEX5 AKAP12 SPON1 SGMS2 CREBRF EEF1A2 EML6 RPS6KA6 SEMA6A SCARA3 DEXI RNF125 ASPNAT MCAM SLC26A3 CA2 ANXA10 SKIL IL18 TMCC3 HEPHL1 TNS1 CKMT2 CDKN2B MLLT11 TBC1D9 SPATA31H1 ZKSCAN7 TRANK1 LYST HPGD ZNF502 UTRN VWA5A CHI3L1 CAV2 NRCAM PKIB RAB32 DTNA CMYA5 GJB4 NELL2 VASN ZDBF2 PGCKA1 H2BC9 CLIC5 ABCB1 CALB1 ZNF280A ALPG SYNJ1 TAF13 TFPI

Column: DataSheet2.xlsx-Down-regulated_9-ING-41vsCtrl-Gene_Symbol
Caption: Click here for additional data file
Genes (152): PROCA1 NRTN CITED4 ZNF579 CERS4 HAGHL CPNE2 SARS2 CKS1B SHISA6 CBS TMEM238 ENDOG SPC24 KLF2 SLC29A1 MEGF6 DYNC2I2 TUBA1B SLC16A10 C21orf58 GRIN1 SAMD1 SRCIN1 CENPI NAT14 CILP2 RAB26 NRM RAC3 CDKN2C ZFPM1 TUBA1C LEFTY1 ESPN TUBA4A ZNF219 H2AX CIMIP2C TUBB2B ASF1B NFATC4 RIBC2 NID1 FOS C2CD4A RMI2 PDF CRLS1 E2F2 INAFM1 CHST13 PRR7 C2CD4B NME3 IGFBP4 DMD COMTD1 TAF10 LCN15 LOXL1 C8orf82 TYMS CLDN2 AURKB ASCL2 MYADM GMPR HSPG2 NFIC SELENOM SUSD3 ORAI3 SLC27A3 CDC42EP5 ACP5 CDCA3 FOSB F12 NRGN CCNF TUBB4B TMEM160 CENPM RHPN1 NICOL1 AJM1 METRN GPX2 MSI1 ADSS1 ULK2 FBXL8 LRP4 SLC33A2 MACROD1 ANTKMT LCK NRN1 NUP210 TUBB NUDT8 SIX5 TOP2A CLDN10 REX1BD CPNE7 EGLN1 PLXND1 GAMT EFEMP2 NUDT3 INCENP CCDC85B CCDC40 PIF1 LRP3 KCNN4 DBP GP2 ATP2A3 AIFM3 TCEA3 SAC3D1 PKMYT1 CFD RCCD1 FAIM2 JUND SOX12 PKN3 CTU1 ADA MAMDC4 ROR2 ISYNA1 HDGFL3 NEIL3 UBE2C SARDH HES4 HES7 PDXP EPHB3 CDC25C NCAPH TPPP3 CCNP KCNC4 ADGRG5 CDC45 SLC25A1
